Gene lists read by software from the paper's tables and supplementary files (Rummagene). Names were converted to human gene symbols, whatever the organism studied; row order is not kept.

Genes (17): KDM5B, TRIM3, PIK3CD, PTEN, AMER1, SIAH1, EGF, RICTOR, PTK2, MAPK1, ZEB1, MET, AXIN2, CTNNB1, EGFR, IL6, SP1
Column: v1.xml-Table_2-Target

Paper: PMC13514206
